Paper: PMC9844983
Source: Rummagene, which extracts columns of genes from supplementary tables. Genes are given as human symbols even where the study used another organism, and not in the table's order.

Column: elife-80652-supp1.xlsx-Supplementary_File_1C-Gene
Caption: detection of 70 subsets of PBMCs represented as a fraction of their parent population (**Supplementary file 1A, B**)  Flow cytometry markers and lists of significantly upregulated genes and changes in cell populations.(A) Four parallel 10-color staining panels used for high parameter flow cytometry analysis. (B) Seventy subsets of PBMCs detected by high parameter flow cytometry analysis. (C) The 20 most significantly upregulated genes at day 1 compared to day 0 when analyzing all HSV529 recipients. Genes marked in red are IFN-stimulated genes, and those in blue are Fc receptors. (D) The 20 most significantly changing cell populations at day 1 compared to day 0 when analyzing all HSV529 recipients. Red indicates NK cells, blue indicates Th1 cells, green indicates cytolytic cells and yellow indicates plasmablasts. (E) Significantly changing cell populations in HSV529 recipients based on HSV serogroup, when analyzing differences from days 0 to 1. (F) Significantly changing cell populations in HSV529 recipients based on HSV serogroup, when analyzing differences from days 0 to 7
Genes (17): BATF2, PARP9, STAT1, LAP3, CXCL10, GBP4, SAMD4A, APOL4, FCGR1A, IFIT2, IDO1, ANKRD22, WARS1, ETV7, GBP1, IFIT3, SERPING1

Column: elife-80652.nxml--HSV1
Caption: the two HSV2 seropositive groups and how different they are from the seronegative group (**Table 1**)  Twenty most significantly upregulated genes at day 1 for HSV529 recipients divided into three groups based on prior exposure to herpes simplex virus (HSV).Changes in expression compared to day 0 were analyzed using Bioconductor package DESeq2, with log 2 fold changes reported and p values corrected for multiple comparisons. Genes marked in red are present in both HSV1+/HSV2− and HSV1±/HSV2+, but not HSV1−/HSV2− subjectsGeneANKRD22GBP5WARSETV7GBP1GBP4IDO1CD274LAP3GBP2GBP1P1VAMP5CXCL10FCGR1BSERPING1PSME2BATF2IRF1APOL3SAMD4A
Genes (20): IFIT2, IFI44L, PARP12, SPATS2L, HERC6, RSAD2, MX1, TRIM22, USP18, ISG15, IFIT1, EIF2AK2, OAS3, MX2, LAMP3, HELZ2, IFI44, IFI6, CMPK2, HERC5

Column: elife-80652.nxml--Unnamed_3
Genes (17): SAMD4A, APOL2, STAT1, WARS1, LAP3, GBP1, PSME2, GBP5, PSTPIP2, APOL4, IRF1, APOL3, FCGR1A, ANKRD22, PARP9, GBP4, GBP2

Column: elife-80652.nxml--Unnamed_6
Genes (18): PSME2, IRF1, VAMP5, BATF2, WARS1, ETV7, SERPING1, GBP1, SAMD4A, GBP2, ANKRD22, IDO1, CXCL10, GBP5, GBP4, LAP3, CD274, APOL3
